Paper: PMC8316542
Gene lists read by software from the paper's tables and supplementary files (Rummagene). Names were converted to human gene symbols, whatever the organism studied; row order is not kept.

Column: 11356_2021_Article_15419.nxml--Variables
Caption: sample of this paper is Chinese provincial panel dataset from 2007 to 2017, including **3**  Descriptive statisticsGEEGCECOINFOPEPEOEMPINDREG
Genes (5): GC, REG1A, CBLIF, MAEA, CILK1
